Paper: PMC6826700
Source: Rummagene, which extracts columns of genes from supplementary tables. Genes are given as human symbols even where the study used another organism, and not in the table's order.

Column: genes-10-00746.nxml--Gene_Symbol
Caption: been identified as candidate genes in association studies of glucose tolerance or diabetes mellitus (**Table 2**)  Differentially expressed genes linked to diabetes and glucose tolerance. Of the 60 differentially expressed genes identified in this study, 26 are either proposed as candidate genes for glucose tolerance or diabetes mellitus or exhibit altered expression in relation to diabetes or a closely related metabolic conditionANKRD1ATF3BBS5BF1BRSK2C4ACD36CIDEAENTPD6FABP3FABP4GRB10LINGO1LMBRD1LMOD2LPLMRPL34MYH11PDLIM3PPARGRAB18LRAPGEF4RBP7RRADRTN2UCHL1
Genes (25): ANKRD1, ATF3, BBS5, BRSK2, C4A, CD36, CIDEA, ENTPD6, FABP3, FABP4, FOXG1, GRB10, LINGO1, LMBRD1, LMOD2, LPL, MRPL34, MYH11, PDLIM3, PPARG, RAPGEF4, RBP7, RRAD, RTN2, UCHL1
